Paper: PMC12378939
Source: Rummagene, which extracts columns of genes from supplementary tables. Genes are given as human symbols even where the study used another organism, and not in the table's order.

Column: 43856_2025_1103_MOESM2_ESM.pdf-2-Gene
Genes (5): CHMP2B, EEFSEC, TGFBR3, TRPC6, ZBTB38

Column: 43856_2025_1103_MOESM4_ESM.xlsx-Previously_reported_variants-Gene
Genes (72): ADCY5, ADRA1D, ASTN1, ATP6V1E2, BAMBI, CCDC25, CCHCR1, CHMP2B, CNIH3, CNTNAP4, COL24A1, COL27A1, CTDSPL2, DCP1A, EBF1, EEFSEC, ERP44, ESRRG, FAF1, FBXO32, FGF14, FGF5, FLT1, FTO, GDAP1, GLIS3, HAND2, HIVEP3, HLA-DQA1, INVS, KCNAB1, KDR, LHFPL6, LMCD1, LMNTD1, LMO3, LRP5, LSM3, LZTS1, MCM8, MECOM, MRPS22, MTHFR, MUC21, MYCBP2, MYOCD, NPVF, NWD2, PLCE1, PREX1, RAB10, RAP2C, RGL3, RNF152, RUNX1, SCN2B, SFR1, SH2B3, SHROOM3, STPG2, TCEA2, TET3, TFAP4, TGFB1, TGFBRAP1, TRPC6, WLS, WNT3A, WWTR1, ZBTB38, ZC3H6, ZNF831

Column: 43856_2025_1103_MOESM9_ESM.xlsx-OR_for_hub_proteins-Protein; 43856_2025_1103_MOESM17_ESM.xlsx-P_value_for_hub_proteins-Protein
Genes (79): ACP1, ACTN1, ADAMTS8, ADGRE5, ADIPOQ, ADK, AHSG, APOC3, APOE, ARHGDIA, BTK, C1QB, C1RL, C8G, CAND1, CCL16, CDH6, CEMIP2, CPM, CPPED1, CR2, DDX5, ECM1, ECM2, EEF1G, ENG, ENPP2, ESAM, FABP1, FAH, FAP, FCN3, FGL1, GAA, GNPTG, GXYLT1, HARS1, HBE1, HBG2, HLA-DQA1, HSP90B1, ICOSLG, ITGAM, KIAA0319L, KRT38, L1CAM, LAMA2, LAMP1, LRG1, MAN2A2, MANBA, MEGF8, MRC1, NCAM2, NCF2, PAMR1, PCSK6, PDGFRB, PEBP4, PEDS1-UBE2V1, PKM, PLG, PLXNB2, PMEL, PSG4, PSMC6, RBMX, RPL11, SAA2-SAA4, SERPINF1, SFN, SIRPA, SND1, SPARC, ST3GAL6, THBS3, TIMP1, TXNRD1, VCL

Column: 43856_2025_1103_MOESM11_ESM.xlsx-Hub_proteins_for_2_conditions-Protein
Genes (129): ABI3BP, ACP1, ACTN1, ADAMTS8, ADGRA3, ADGRE5, ADIPOQ, ADK, AHSG, ALDOC, ARHGDIA, ATF6B, BLMH, BTD, BTK, C1QB, C1RL, C8G, CADM1, CAND1, CARD18, CAT, CCL16, CD27, CDH6, CEACAM1, CEMIP2, CFHR5, CPM, CPN1, CR2, CSTA, DDX5, ECM1, ECM2, EEF1G, ENG, ENPP2, ESAM, FABP1, FAP, FCN3, FERMT3, FGL1, FN1, FUCA2, GAA, GIT1, GNPTG, GPX3, GSS, GXYLT1, HAL, HARS1, HBA1, HBE1, HBG1, HBG2, HLA-DQA1, HMBS, HNRNPD, HSP90B1, HYOU1, ICOSLG, ISM2, ITGA2, KIAA0319L, KIF24, KLK7, KRT2, KRT3, KRT36, L1CAM, LAMA2, LAMP1, LPA, LRG1, MAN2A2, MANBA, MASP1, MELTF, MGAT1, MME, MRC1, MYL2, NCAM2, NCF2, NECTIN4, NRCAM, NRP2, OSMR, PAMR1, PAPOLA, PCSK6, PDGFRB, PEBP4, PEDS1-UBE2V1, PKM, PKP1, PLXNB2, PMEL, PON1, PRDX2, PSAP, PSG4, PSMC6, RPL11, RPS12, S100A6, SAA2-SAA4, SCARA5, SELP, SERPINA5, SERPINF1, SIRPA, SND1, SPARC, SPON1, ST3GAL6, SVEP1, TGM1, THBS3, TIMP1, TIMP2, TXNRD1, VCL, VWF, WARS1, XPNPEP2

Column: 43856_2025_1103_MOESM15_ESM.xlsx-SNPs-Gene
Genes (5): ADAM12, ARHGAP44, FANK1, GAB4, LAPTM5

Column: 43856_2025_1103_MOESM16_ESM.xlsx-Node_importance-Protein_gene
Genes (154): ACP1, ACTB, ACTN1, ACTN2, ADAM12, ADGRE5, ADIPOQ, ADK, AHSG, AKT1, ALB, APOC3, APOE, APP, ARHGAP44, ARHGDIA, ARRB2, ATF2, ATN1, ATXN7, BCL2L11, BTK, C1QA, C1QB, C8G, CACNA1A, CAND1, CASP8, CCL16, CDC42, CDH6, CEMIP2, CHD3, CHMP2B, COPS5, CPM, CPPED1, CR2, CREBBP, CTNNB1, DDX5, ECM1, EEF1G, EEFSEC, EGR1, ELAVL1, ENG, ENO3, ENPP2, EP300, EPS15, FABP1, FAH, FANK1, FAP, FBXO6, FCN3, FGL1, FN1, FYN, GAA, GATA1, GIPC1, GNB1, GNPTG, GRB2, GXYLT1, HARS1, HBE1, HBG2, HLA-DQA1, HMOX2, HNF1A, HNF4A, HSP90B1, IGFBP3, IRF8, ITGA4, ITGAM, ITPR3, KRT38, L1CAM, LAMA2, LAMP1, LAPTM5, LUC7L2, LZTR1, MAN2A2, MEGF8, MMP3, MRC1, MYOC, NCAM2, NCF1, NCF2, NR2F2, PCLAF, PCSK6, PDGFB, PDGFRB, PEBP4, PIK3R1, PITX3, PKM, PLAUR, PLG, PLXNB2, PMEL, PPARG, PPP5C, PRDX6, PSG4, PSMA3, PSMC6, PTX3, RAC1, RAC2, RAD21, RAF1, RBBP6, RBMX, RBPJ, RPL11, RPSA, SERPINF1, SFN, SH3GL2, SH3KBP1, SIRPA, SIRT3, SMAD3, SND1, SP1, SPARC, SRC, ST3GAL6, TGFBR2, TGFBR3, TIMP1, TP53, TRAF4, TRIP6, TRPC6, TXNRD1, UBC, UBD, VAV1, VCAM1, VCL, VKORC1, XRCC6, YWHAG, YY1, ZBTB38
